Source: Rummagene, which extracts columns of genes from supplementary tables. Genes are given as human symbols even where the study used another organism, and not in the table's order.

Genes (15): MAPK3, CD55, TLR3, MKNK1, RAPGEF2, TGFB2, C2, PPP1R12B, IRF1, CCL4, TLR2, TGFB3, PTGER2, CREB1, HMGN1
Column: MOL2-11-1495.nxml--Gene
Caption: comparing the two mutated groups demonstrated that 147 biomarkers were expressed in all the **2**  Nanostring analysis comparison between T41A‐ and S45F‐mutated desmoid‐type fibromatosisCREB1MAPK3CCL4TGFB2TLR2HMGN1MKNK1TGFB3MEF2IRF1CD55PPP1R12BRAPGEF2C2PTGER2TLR3

Genes (347): KCNIP1, APBB2, NFIX, RBFOX2, SLC71A2, SEC61G, ZNF585B, TAF9, NUP50, P4HA2, ADIPOQ, MRPL19, ID3, FHL5, JHY, PPM1K, ZBTB40, TRIO, CFAP44, MAP2K4, SYNDIG1, TNS1, DERL2, FBXO32, SERF2, SERINC5, SLC39A3, RBM39, SNX25, CNN2, RPL24, TPM1, FCGBP, TMEM132A, EIF4G1, CWC22, LAMB1, GAMT, KCTD1, METTL2B, TDRP, TRIM9, FADD, HSPA2, ACAP3, LENG8, TNRC6A, SRPX, DORIP1, CCT6A, ZNF189, NSD3, ACTR8, OAT, DAPK3, PSD3, MXRA7, RPS6KB2, LAMC1, ZNF624, RPL21, NRG1, CBX1, PDPR, RGPD5, ZNF792, RASL10A, TATDN2, CCDC34, SMARCD3, LCMT1, PHRF1, MMP23B, EPS15, ITGA11, RBM10, MAPK8, LIMCH1, LXN, CDK16, SNRNP35, HLCS, TNFRSF10B, AGPAT1, NDUFA2, ATP11C, STON1-GTF2A1L, LAPTM4A, VRK2, SLC9A9, MED16, GLT8D1, PLPP2, GLRX2, PHF1, SETX, CFDP1, GJC1, SLC31A1, TIMM23, RER1, TADA2A, CBFA2T2, XYLB, IRX5, PTPRK, RAB5C, IL1R1, ECM1, TMTC4, PHACTR4, SKIL, TLCD5, WFDC1, GCLM, PHF14, RALGPS2, NCBP2, MAGED4, NUDCD2, DAP, RPLP1, LACC1, RFXANK, RAD17, TSPYL2, SLC4A7, SULF2, B4GALT1, CCAR2, IER3, VCL, ZNF644, STARD13, GSTO1, LAMTOR5, ASB7, CEP78, GPC1, SH3BP5, APRT, TM9SF4, DHDDS, NRAS, F7, CTNNAL1, STK10, TNFRSF12A, USP31, UBTF, LRRK1, TRIM13, ABCG1, GOSR2, A2M, SKP1, PCDHGA9, DUOXA1, ARFGEF1, CAT, FN3KRP, ARID4A, PRKN, IFNAR2, TNFRSF9, GTF2IRD2B, RAB23, PLPP4, C8orf48, TNFRSF19, IL17RE, SHOX2, FARP1, SFT2D2, SFXN3, TAF1, CCNB3, BRAF, NOL8, NBPF15, UNC45A, GEM, SLC37A3, RPS20, MTCL1, LRRC2, ZNF184, H2BC12, KLHL21, MS4A6A, LEPR, HEY2, VSNL1, ZNF710, CFAP36, AR, GNB2, ZXDC, HOXC4, RPS2, TMEM170B, YWHAG, PPP1R12C, TAB2, SVIL, SRPK2, ACADVL, HCFC1R1, RYK, GBP1, TMEM52, ZBTB1, ZBTB17, ALDOC, CSRNP2, PAXBP1, DLL4, GLIS1, AKIRIN1, ZC3H14, RBM23, WDR86, RORA, SRP19, THAP4, MRAS, UPF3A, AMMECR1, EIF4E2, DSEL, IKBIP, PLEC, NDUFB11, H2AC7, SLC39A7, BMP7, TRIM41, ERI3, CASP6, GPBP1, EOMES, HSPA4, DNAJB2, GGA3, RNF114, ATRN, BPTF, SERP1, MID1IP1, MFSD8, SDC1, FEZ1, DCBLD1, MOB1A, U2SURP, CEP41, STIM1, GRB10, TRIM5, MTERF1, SUMO2, PPP2R5D, NEDD1, BOLA2, DSC3, SF1, NT5DC2, FIP1L1, COX7A2L, MLLT1, MOV10, COP1, ATP1B3, FOSL2, ZNF506, ARFGAP1, ZNF805, PHF20L1, NLGN4X, MTSS1, PCBP4, TBC1D22A, ADRM1, PRRC2A, XIAP, PLEKHF2, KANSL1L, H3C15, DCUN1D5, MPLKIP, POU6F1, FASTKD3, MED8, THOC2, RUNX2, NAA30, ZNF667, PSEN1, DNMT3B, NELFB, AMPD2, RRBP1, NLRC4, PTK2, GORASP1, SMTN, OPA1, PIP4K2C, SLC36A4, KLF12, EIF4A1, PTGER3, KLRF1, RNF34, CUX1, CREBBP, AP5Z1, INTS3, SLC36A1, ARID1B, MSL3, ODF2L, RPS15A, MEIS2, GTF3C4, AGO4, ARV1, RPL4, CDC5L, TCF12, FKBP2, PDPN, TUSC3, ETFRF1, ARRDC2, TMEM98, CSNK1G2, PRTG, GCNT1, CD63, MGAT2, CNOT1, GSTM3, SMG5, DCAF15, SRD5A1, SHQ1
Column: MOL2-11-1495-s002.xlsx-Table_S2-Unnamed_2
Caption: al., 2011. The list of 636 and 119 genes, up and down (see Table **S2**)  Table S2. List of the 382 genes differentially expressed between mutated‐ and wt‐DT patients  Click here for additional data file

Paper: PMC5664003
